Paper: PMC13611210
Source: Rummagene, which extracts columns of genes from supplementary tables. Genes are given as human symbols even where the study used another organism, and not in the table's order.

Column: v1.xml-Table_1-Unnamed_0
Genes (7): BAG6, C6orf47, CD1A, CD1D, CLIC1, GPANK1, PRB3
